Paper: PMC3865673
Gene lists read by software from the paper's tables and supplementary files (Rummagene). Names were converted to human gene symbols, whatever the organism studied; row order is not kept.

Column: jcmm0012-1284.pdf-9-Gene_symbol
Genes (21): ALAD, BLOC1S4, CCND2, CPOX, CXCL11, EFHD2, FGF1, FXYD6, KDR, LARP4B, MARCHF2, MRPL3, NSMF, RAB6A, SCN4B, SDC1, SGK3, SLC12A2, SLC41A2, TMEM33, VPS36
